Paper: PMC7590797
Source: Rummagene, which extracts columns of genes from supplementary tables. Genes are given as human symbols even where the study used another organism, and not in the table's order.

Column: 10020_2020_226_MOESM3_ESM.xlsx-KBTBD8_vs_Control-downregulated-Other_Gene_ID
Caption: six or tenfold higher in A2780 (Fig. 2a and b) or HO8910 (Additional file **3**)  Additional file 3: Figure 1. Results in HO8910 showed that human KBTBD8 was important for the proliferation of ovarian epithelial cancer cells. A and B Blot and quantification showed that KBTBD8 protein level was about tenfold higher in HO8910 ovarian cancer cells than in normal cell line moody (KBTBD8 protein level, Moody vs. HO8910, 0.01478 vs. 0.1490). C and D Blot and quantification showed that KBTBD8 protein was significantly reduced by specific shRNA. E and F The number of colonies formed after 7 days was significantly decreased in KBTBD8-knockdown (K8-KD) compared with the numbers in control cells (colony numbers, CTR vs. K8-KD, 135 vs. 49). G–I Cell cycle analysis by FACS showed that significantly fewer cells were at S stage (proportion of cells at S phase, CTR vs. K8-KD, 45.88% vs. 21.24%) and considerably more cells were at the G1 stage (percentage of cells at the G1 phase, CTR vs. K8-KD, 48.37% vs. 69.90%) in KBTBD8-knockdown HO8910 cells than in control cells. J CCK8 assay also showed that there were significantly less proliferating cells in the KBTBD8-knockdown HO8910 cells than in control cells (CCK8, CTR vs. K8-KD, 0.8500 vs. 0.6259). A.U., arbitrary unit. *Indicates p < 0.05, ** indicates p < 0.01, *** indicates p < 0.001. Figure 2: Results in HO8910 cells showed that human KBTBD8 was important for the migration of EOC cells. A and B Would healing assays showed that the closure ratio of the scratched area was slower in the KBTBD8-knockdown HO8910 cells than in the control cells. Representative images at 0 h, 24 h, 48 h, and 72 h were shown. Percentage of initial area uncovered by migrated cells at 24 h, CTR vs. K8-KD, 56.03% vs. 86.67%; at 48 h, 20.34% vs. 66.68%; at 72 h, 8.719% vs. 55.31%. C and D 3-dimensional migration assay showed that the migrated cells were significantly less in the KBTBD8-knockdown than in the control cells (Number of migrated cells per field, CTR vs. K8-KD, 216 vs. 22). Scale bar, 50 μm. ****Indicates p < 0.0001. Figure 3: Results in HO8910 showed that human KBTBD8 was important for the general health state of ovarian epithelial cancer cells. A and B KBTBD8 knockdown significantly increased ROS level by eightfold in HO8910 ovarian cancer cells (ROS level, CTR vs. K8-KD, 1.508 vs. 12.26). C and D JC-1 staining assay showed that the mitochondria membrane potential significantly decreased by tenfold after the KBTBD8 knockdown (JC1 level, CTR vs. K8-KD, 1.390 vs. 0.1330). Aggregate in green, monomer in red. E and F Annexin V staining assay showed that KBTBD8 knockdown significantly increased the apoptosis level (Annexin V level, CTR vs. K8-KD, 1.857 vs. 5.738). Annexin V signal in green, PI in red. Scale bar, 50 μm. ***Indicates p < 0.001, **** indicates p < 0.0001. Figure 4: KBTBD8 knockdown decreased the overall ubiquitination level in A2780 EOC cells. A-C related to Fig. 6d and e, three repeats all showed that KBTBD8 knockdow [...]
Genes (443): ADGRV1 SFR1 EPAS1 TMEM14A PSG9 ERMP1 HYLS1 PEG10 GRB10 SOHLH2 PSG4 RDH10 STC2 RNF144B KRT8 ADRA2C HRH2 TRIM54 JPH3 TSPAN9 GCG NPTX1 KCNN4 ID1 NPFFR2 ETS1 PLAC8 MT2A SDC2 DSP PDLIM1 FZD7 GOLGA6L10 GBP3 OCIAD2 CAMK2N1 MEIS3 GALNT18 SNX7 ARHGDIB ISG20 IGFBP2 ARHGEF1 NR2F1 LRRN3 LOXL2 MTCL1 RIMS2 SLC25A24 BAALC NEUROG2 ANKRD22 WNT3A STC1 SGCE SFN LHX9 ARNT2 STON2 RGS4 COXFA4L2 PMAIP1 PSG5 KIAA0040 ADSS2 NDRG1 MID1 JMJD7-PLA2G4B CYSLTR2 TPD52L1 PHLDA1 UPK1A FNDC4 TMX4 LOC102723728 PIERCE2 CXCL11 LIPG PRR36 FILIP1L CBR3 FXYD6 SLC1A3 BCAT1 NPTX2 RBM47 EIF4EBP3 OSBPL10 FBN2 TCF7L1 LAMP3 PRR5L ACSS1 BMP5 SLC16A9 SERPINE2 PRDM6 SPAG1 GFY ABCC2 HTR2B CDH2 TMEM158 PAPSS2 ELOVL4 VEGFC HAND2 CDKN1A HMX1 GALNT12 PLA2G3 CACNA2D2 VLDLR IQGAP2 BAIAP3 PERP LARP6 KRT15 ZDHHC2 ZHX2 ENPP1 CHST2 KSR2 NTS COL25A1 ZNF711 ADGRL2 NPAS2 JPH1 LGALS1 CCNB3 DST AMPD3 ST3GAL5 SGCZ LIN28B PRIMA1 SAMD11 MYL1 CCND2 COL26A1 GPR39 SOWAHA GLRX ADAMTS5 ADAMTS3 ADD2 ASCL2 TAFA5 MMP12 LRATD2 UTF1 PDX1 ABCB1 ANTXR1 TICAM2 SHISA3 FAM149A MEGF6 BCAR3 ELMOD1 GFI1 TRAPPC6A STARD4 NRG4 PRSS23 B3GNT5 GLIPR1 ADGRG6 SCN1B CRIM1 CALCB PDGFB FGF5 KLHDC7B AMOTL1 SERINC2 TFPI2 HSPB8 MYO1D ETNK2 MYPN RPS6KA6 CRISPLD1 SLCO2A1 CNTFR APLN BAIAP2L2 RAB3B FLNC RGS5 SCNN1A CA9 PPP1R1C DMD AKT3 MAPT TYRP1 GOLGA8O ANKRD18B TRIM9 GMPR SYTL1 BRIP1 DOC2A LOC102724200 TMOD1 BAMBI MDGA1 NEK9 MOK CEACAM1 F3 ANTXR2 RNASE4 RUNX1 P2RY11 PLA2G4A ADGRB1 ZPLD1 PRDM8 S100A2 NOMO3 TNFRSF11A MYO5B PPP1R9A TBX2 SYNE4 MFGE8 LOX NIPAL1 NXPH4 SMAGP ERICH2 SLC18A2 TM9SF3 MGP KRT13 PNMA2 S100A4 ZBTB18 CDK15 COL11A1 INHBE FAT4 CDYL2 DAPK1 PTPRN SLC40A1 TLX3 GATA6 C1orf226 CD9 GPRASP2 PABPN1 B3GLCT MAP1B SCN9A IL18R1 ECM1 MYL7 PAQR5 CCDC71L COL27A1 MLLT3 SLC12A6 TRABD2A APOE PALMD MME CYP26A1 KRT222 IL20RA LRBA ASB5 COL13A1 GPR137C MAGEA3 MMRN1 THY1 FADS2 LMO2 KALRN AMIGO2 SETDB2 ELFN2 POU2F3 GOLGA6L1 SNCB CLU SLC39A8 PGBD3 RANBP2 FOLH1 LURAP1L MYZAP PTPRK IGFBP3 ELOVL7 AGR2 ARFGEF3 ANKRD29 CACNB4 RYR2 LRP2 UBA7 MYEOV SSPN LDLRAD2 KRT19 CDH10 EVA1A S100A5 AP1S2 EPHA3 GSAP BRD10 PDGFC CA2 SORL1 TMEM184A PLAUR SPATS2L NT5E CAMK4 RPS6KA2 LIMCH1 PTPRU BHLHE41 MAB21L2 APOBEC3A NIBAN1 CASP4 BST2 COL12A1 FGG LINGO1 S100A1 RAB20 FILIP1 MAGEA1 PCDH9 ERO1A ARHGAP29 CLGN LOC389831 BICC1 LIN7A TOX ANXA3 COL1A2 HHIP STAU2 FSTL5 PAX2 EPHA7 PCSK1N CLIC3 ACHE FOXD4 SPTB GPR160 RRAGD CDS1 TFAP2C GALNT14 EIF3CL BRINP3 PDLIM3 BEGAIN MORC4 GMNC FGB BIRC2 ADGRL3 NUDT11 DCLK2 FOXO6 CENATAC SLC6A12 MAP6 DPYSL5 DUOX2 NFIA PLOD2 ESPN MYO18A CDC42EP3 ALOXE3 SNCA CAMK2B DAW1 TIPE3 SSUH2 SLC52A3 NPAS1 S100A11 S100A10 GAS1 BAHCC1 MAP2 NPPB TGM2 C1orf21 RNLS DPYSL2 CXCR4 SYNE2 CHRNA9 LONRF2 NKX2-5 ISL1 RASSF9 ANKRD20A1 COL17A1 GRK5 HTRA1 CACNG4 LHX1 BMERB1 OSTN FUT4 TNFRSF14 SNAI2 DKK1 GABBR2 ANK2 C21orf91 LMO4 ECEL1 ASB4 TMEM59L LCP1 TMEM98 IGFBP6 GJA3 CDCP1 IGFBPL1 BNIP3L TMEM74B PPDPFL SERF1A MAP7

Column: 10020_2020_226_MOESM2_ESM.xlsx-KBTBD8_vs_Control-upregulated-Other_Gene_ID
Caption: Short hairpin RNA (shRNA) sequences (Additional file **2**)  Additional file 2: Table 1. KBTBD8 shRNA information. This table shows all the sequences and locations of human KBTBD8 shRNAs used in this study. shRNAs were cloned into the plasmid GV248 cutted by AgeI/EcoRI. GV248 vector map is attached below. Table 2: Primers for Flag-6 × leu-KBTBD8-EGFP in pcDNA3.1 (+). This table includes primers for amplifying full-length CDS (coding sequences) of KBTBD8 and EGFP. pcDNA3.1 (+) vector map is attached below. Table 3: Primers for Q-PCR. This table outlines all primers for Q-PCR in Fig. 2h–j. Table 4: KEGG pathway classification of all differentially-expressed genes in KBTBD8-depleted cells. This table outlines all carcinogenesis-related differentially expressed genes in KBTBD8-depleted cells by KEGG pathway classification in Fig. 7k
Genes (138): MAGEA6 TEX19 H1-4 TSSK2 TLL2 UBXN7 LNP1 TRIM66 NR4A3 UNC13A FAM110D ZCCHC12 STEAP1 DCLK1 VAX2 RASSF2 BTNL9 EEF1AKMT1 FAM111B B3GAT2 SALL4 NBPF26 SLC30A8 PALM2AKAP2 POMK KIF5A SMCR8 IFI44L PLA2G4B DHRS2 CEMP1 STIMATE-MUSTN1 H2AC13 ZEB2 LYPD3 IFI44 OAS2 NME1-NME2 BDNF BSN AARD TMEM37 GRID2IP PARP8 PDE1A HAS3 LOC107987433 ATXN1L LHPP CDC42EP5 RAPGEF3 ZNF460 DDI2 TMEM198 TBX20 IFITM2 MSMP CIDEB RNF103-CHMP3 ICOSLG TGIF2-RAB5IF GRAMD1B CPLX1 OGFRL1 TRIM74 GCOM1 NRSN1 FAM171B ZNF804A NOCT CDC42EP1 CACNA1G SLC44A1 SLC38A3 PKDCC NR4A2 ZNF417 GOLGA6L19 TJP3 TMED7-TICAM2 H2AC6 CA14 OR4F3 ARC CCR5 AXL NGFR CIART ATP5MF-PTCD1 URGCP-MRPS24 HELB GPR157 ZNF778 NPIPB9 OAS1 MACF1 CP LOC107987457 NID1 MINDY4 TRIM39-RPP21 HAS2 NCR3LG1 SEMA3F NPIPB5 IGSF9B NR1D1 NFATC2 IFITM1 AMER1 PLK2 PEDS1-UBE2V1 HDAC9 FOSB POTEM FAAH2 NEU3 PREX1 TNFAIP8L2-SCNM1 GET1-SH3BGR C4A POTEE FARP2 ANKRD1 OASL ZNF121 H4C11 LYZ PDZD2 GAB2 NBPF10 TMEM164 COMP C8orf44-SGK3 RIPPLY2 RASA4B TTLL3 RGP1
